Source: Rummagene, which extracts columns of genes from supplementary tables. Genes are given as human symbols even where the study used another organism, and not in the table's order.

Genes (5): PSMD1, RPS13, RPS17, RPS18, RPS5
Column: fpls-12-770434.nxml--Chr
Caption: Candidate genes that are co-located with peak SNPs were identified and are presented in **Table 3**  Candidate genes co-located with significant SNPs associated with mealiness and other textural attributes of boiled cassava rootsS13S5S18S1S10S17S4

Paper: PMC8719520
